Paper: PMC12070984
Gene lists read by software from the paper's tables and supplementary files (Rummagene). Names were converted to human gene symbols, whatever the organism studied; row order is not kept.

Column: cancers-17-01430.nxml-Table_1-Gene_Symbol
Genes (36): ACVR1 ANO1 ATP2C1 BAG2 CASK CHST7 CNTN1 DHCR7 DSG2 EPB41L4B F2R FADS1 FKBP14 FOXF2 HLA-G HLTF HSPA13 LAPTM4B LARP6 LMAN2L LRP12 LRRC8D MLF1 MMP2 MYO10 PLPP2 PPT1 RPN1 SEL1L3 SLC39A14 SPARC SQLE STEAP1 TRAM2 TUSC3 UBXN7
